Paper: PMC8963566
Source: Rummagene, which extracts columns of genes from supplementary tables. Genes are given as human symbols even where the study used another organism, and not in the table's order.

Column: pgen.1010114.s002.docx-0-TRAPP_subunit
Caption: structural brain abnormalities including thinning of the corpus callosum and reduced white matter volume (**S1 Table**)  Clinical features associated with TRAPPopathy disorders.Abbreviations: TRAPP; transport protein particles. XLR; X-linked recessive, AR; autosomal recessive, BMI; body mass index, CK; creatine kinase.(DOCX)  Click here for additional data file
Genes (10): TRAPPC10 TRAPPC14 TRAPPC6B TRAPPC9 TRAPPC4 TRAPPC2 TRAPPC2L TRAPPC12 TRAPPC11 TRAPPC6A
